Paper: PMC8522636
Gene lists read by software from the paper's tables and supplementary files (Rummagene). Names were converted to human gene symbols, whatever the organism studied; row order is not kept.

Column: hmg-2021-am-00007_r1_moksnes_supp_tables_ddab124.xls-S1-Unnamed_5
Caption: 12 genetic loci associated (P-value < 5 × 10−8) with cTnI concentrations (Table 1; **Supplementary Material, Tables S1**)  Click here for additional data file
Genes (16): ALG5, ALPK3, ANO5, APOH, CAND2, CIROZ, CLSTN1, FHOD3, GABRA3, HABP2, HTR2C, LMAN1, SMURF2, SYTL5, TNFAIP2, VCL

Column: hmg-2021-am-00007_r1_moksnes_supp_tables_ddab124.xls-S6-Unnamed_4; hmg-2021-am-00007_r1_moksnes_supp_tables_ddab124.xls-S6-Unnamed_5
Caption: 12 genetic loci associated (P-value < 5 × 10−8) with cTnI concentrations (Table 1; **Supplementary Material, Tables S1**)  Click here for additional data file
Genes (10): ALPK3, AOPEP, CAND2, CHODL, FHOD3, LSMEM2, NRAP, SYNPO2L, TRIM63, VCL

Column: hmg-2021-am-00007_r1_moksnes_supp_tables_ddab124.xls-S12-Unnamed_4
Caption: 12 genetic loci associated (P-value < 5 × 10−8) with cTnI concentrations (Table 1; **Supplementary Material, Tables S1**)  Click here for additional data file
Genes (7): ADK, ALPK3, F11, F12, NDST2, PLAU, POFUT4
